Paper: PMC5059688
Source: Rummagene, which extracts columns of genes from supplementary tables. Genes are given as human symbols even where the study used another organism, and not in the table's order.

Column: srep35227-s2.xls-Sheet1-Gene
Caption: Supplementary Table S1
Genes (8): ABCD2, COXFA4L3, HSD11B2, INHBA, KLRC2, SNAI1, TMT1A, TNF

Column: srep35227-s2.xls-Sheet1-Gene_1
Caption: Supplementary Table S1
Genes (7): CD274, DUSP10, FAM20C, FGFBP1, KCNJ15, MAF, NUAK1

Column: srep35227-s3.xls-Sheet1-Gene_Symbol
Caption: Supplementary Table S2
Genes (22): ADORA1, C11orf86, CAVIN2, COL4A1, EDN2, FAXC, FGFBP1, HSD11B2, KCNK5, KLRC2, KLRC3, MLXIPL, NPY2R, PCDH10, PPARGC1A, PRRX1, SCNN1G, SYT12, TG, TMT1A, TRIM15, XYLT1
